Paper: PMC3936875
Source: Rummagene, which extracts columns of genes from supplementary tables. Genes are given as human symbols even where the study used another organism, and not in the table's order.

Column: 1471-2164-15-151.nxml--Unnamed_1
Caption: status. The 30 most significant CpG sites of this analysis are shown in Table **2**  The thirty most significantly associated probes to smoking status after genome-wide correctionGeneGPR15AHRRCPOXRNASE4PAK2NOSTRINC19orf28C6orf218PAICSTXLNBNAALAD2ANKRD53HNRNPA1TMEM116ABCC2UVRAGASF1BCARD11GALNT11
Genes (18): TXLNB NOSTRIN HNRNPA1 GPR15 CARD11 PAICS ANKRD53 UVRAG GALNT11 PAK2 MFSD12 ASF1B CPOX NAALAD2 AHRR ABCC2 TMEM116 RNASE4
